Paper: PMC4114080
Source: Rummagene, which extracts columns of genes from supplementary tables. Genes are given as human symbols even where the study used another organism, and not in the table's order.

Column: v1.xml-Table_1-Gene
Genes (6): SCT, RELN, APOE, NF1, CREBBP, UBE3A
